Source: Rummagene, which extracts columns of genes from supplementary tables. Genes are given as human symbols even where the study used another organism, and not in the table's order.

Genes (40): AKT1 ALK ARAF ATM BRAF BRCA1 BRCA2 CDK12 CDKN2A EGFR ERBB2 ESR1 EZH2 FGFR1 FGFR2 FGFR3 FLI1 IDH1 IDH2 KDM6A KIT KRAS MAP2K1 MAP2K2 MDM2 MET MTOR NF1 NRAS NTRK1 NTRK3 PDGFRA PIK3CA PTCH1 PTEN RET ROS1 SF3B1 TSC2 U2AF1
Column: 41392_2020_412_MOESM19_ESM.xlsx-Supplementary_Table_S18-Supplementary_Table_S18_Detailed_information_on_mutations_in_genes_with_a_potential_drug_response_in_GBCs
Caption: Supplementary table-S18

Genes (71): ABCC6 ALPL ALS2 ASPA ASPM ATP1A3 ATP7B BRAF BRCA1 BRCA2 BSND CDCA7 CDKN2A CFTR CNGA3 CNOT9 CPAP CTLA4 CTNNB1 CWC27 CYP27A1 DMD EDA ERBB2 F8 F9 FBN1 FGD1 FGFR1 FLNA GLA GLDC GLRA1 HIBCH IDH2 IL7R KRAS KRT5 LIPA MMUT MSH6 MUTYH MYCN MYH7 NANS NHS PALB2 PEX7 PI4KA PIK3CA PLA2G6 PMS2 PNKD PNKP PROP1 PRPH2 PTEN RHBDF2 SBDS SERAC1 SERPING1 SMAD4 SMC1A SPR STK11 TAPT1 TECRL TP53 VPS13B WDR62 ZNF469
Column: 41392_2020_412_MOESM17_ESM.xlsx-Supplementary_Table_S16-Unnamed_1
Caption: Supplementary table-S16

Genes (23): ALK ATM BRCA1 BRCA2 CDK12 EGFR ERCC2 FGFR1 FGFR2 FLI1 JAK2 KDM6A KRAS MTOR NTRK1 PDGFRA PIK3CA PTCH1 PTEN RAF1 ROS1 SF3B1 TSC2
Column: 41392_2020_412_MOESM18_ESM.xlsx-Supplementary_Table_S17-Supplementary_Table_S17_Detailed_information_on_mutations_in_genes_with_a_potential_drug_response_in_GB-NECs
Caption: Supplementary table-S17

Genes (323): AADACL3 AAMDC AANAT ABHD14B ACCSL ADIPOR2 AIF1L AK1 ALDH3A1 ALDH8A1 ALDOB ALKBH4 ALKBH7 ALX4 AMMECR1L ANKRD39 ANKRD40CL ANKRD61 APEX1 APH1A APOC3 ARF1 ARGLU1 ART5 BAALC BAMBI BARHL2 BCL9 BLOC1S1 C16orf90 C19orf33 C19orf53 C1QTNF9 C1orf226 C22orf15 CA14 CA7 CALCB CASP14 CAV1 CBLN3 CCDC24 CCDC86 CCL15 CCL2 CCL22 CCL23 CCN1 CCNE1 CD209 CD22 CD300LB CD68 CD83 CDCP2 CDK2AP2 CEACAM18 CHST10 CLC CLEC10A COA3 COX6B1 CRABP2 CSRNP3 CST4 CXCL2 CYB561A3 CYP27C1 CYP2A7 CYP4B1 CYP4F22 DACT2 DBP DDX24 DMBX1 DNAAF19 DNAJC5G DNAL4 DOC2A DOC2B DUSP26 DUSP29 DUSP9 EIF1 EIF5A ELK3 ELOVL3 EMC10 EMP1 EMP2 EPHB6 ERLIN2 ETV3L F11R FAAP24 FABP1 FAM131B FAM162B FBXO39 FBXO6 FGD5 FGF21 FGF22 FGF23 FILIP1 FOSL2 FREY1 FXYD5 GALP GATAD2B GATC GCHFR GET4 GHRL GLTPD2 GMFG GMIP GNAT1 GNB1L GPN2 GPR15LG GPX7 GRPEL2 GSDMC GUCA2A HAPLN3 HBQ1 HES2 HES4 HPCA IFNL1 IL1RN IL36G IL36RN IL38 IL4 INCA1 INSYN2A INSYN2B IQCF3 IRF3 ISG20 JDP2 KBTBD4 KCNK18 KCNK6 KCTD15 KDM4A KHDC1 KHDC1L KLF6 KLK6 KLRG1 KNCN LACRT LALBA LCN12 LGALS14 LHFPL6 LILRA4 LIMD2 LRRC20 LY6K LYSMD1 MANSC4 MBOAT4 MCRIP1 MEA1 MED11 METTL27 MICOS13 MIEN1 MRPL20 MRPS14 MYC MYF6 NALF1 NCALD NCCRP1 NDOR1 NDUFB9 NEIL2 NES NINJ2 NMUR2 NTMT2 NUTF2 OPRK1 OVOL1 PARK7 PATE3 PDE6G PDZK1IP1 PEBP4 PHF5A PHYHD1 PIGV PLA2G2A PLA2G2E PLA2G2F PLAAT4 PLET1 POFUT3 POLD4 POLR3D POP4 PRB3 PRH2 PROCA1 PRR5L PRX PSKH2 PSMB10 PSMB6 PTGES PTX4 PYCR3 RAB19 RAB3B RAD52 RAET1L RCN3 REG4 RGMB RHCE RHEX RP1L1 RPH3AL RPL13 RPS19BP1 RRAD SACK1A SAMD4B SAT2 SCGB1A1 SCGB1C1 SCX SERPINA10 SERPINA5 SERPINA6 SERPIND1 SH3BGRL3 SLC16A13 SLC16A14 SLC25A11 SLC2A6 SLC39A2 SLC60A2 SLFN5 SMCO1 SNTB1 SOCS2 SOX10 SOX8 SOX9 SPAG7 SUSD6 SV2A TARM1 TBC1D26 TBC1D28 TEF TEKTIP1 TFF1 TGIF1 THAP7 TLX1 TMEM107 TMEM179 TMEM204 TMEM222 TMEM61 TNNC2 TP53I11 TPPP2 TRA TRIB2 TRIM68 TRPS1 TRPV6 TSPAN18 TSSK4 TTLL13 TUBAL3 UBL5 ULBP1 ULBP2 USP18 VPS37C WDR83OS WNK1 XCL1 YPEL3 ZBTB24 ZBTB47 ZG16 ZGLP1 ZIC2 ZKSCAN1 ZKSCAN5 ZNF2 ZNF224 ZNF251 ZNF274 ZNF275 ZNF3 ZNF324B ZNF354C ZNF394 ZNF548 ZNF582 ZNF613 ZNF683 ZNF713 ZNF77 ZNF774 ZNF785 ZNF789 ZNF792 ZNF875 ZSCAN21 ZSCAN32 ZSCAN5A
Column: 41392_2020_412_MOESM10_ESM.xlsx-Supplementary_Table_S9-Unnamed_1
Caption: Supplementary table-S9

Genes (1781): A1CF A2ML1 ABCA1 ABCA12 ABCA13 ABCA2 ABCA4 ABCB4 ABCB7 ABCC11 ABCC9 ABHD15 ABHD16A ABL2 ACACB ACAD10 ACADSB ACE2 ACKR5 ACOT12 ACSL1 ACSL4 ACSS3 ACTL6A ACTR8 ACY3 ADAM21 ADAMTS12 ADAMTS13 ADAMTS17 ADAMTS2 ADAMTS9 ADAMTSL3 ADAP1 ADAR ADCK1 ADCY1 ADCY3 ADCY4 ADCY5 ADCY7 ADGRB1 ADGRE5 ADGRG6 ADGRL1 ADISSP ADORA1 ADRA2A AFF3 AGL AGO2 AHDC1 AHNAK AIMP2 AIPL1 AKAP9 AKIRIN1 AKNAD1 AKR7A3 AKT2 ALDH1L1 ALK ALLC ALOX15B ALPG ALPI ALS2 ALYREF AMBRA1 AMOTL1 AMPD3 ANGPTL4 ANK1 ANK2 ANK3 ANKAR ANKH ANKMY1 ANKRD11 ANKRD13C ANKRD18A ANKRD30B ANKRD36C ANKRD50 ANKRD9 ANKS1A ANKS1B ANKS6 ANO3 ANO8 ANPEP ANTXR1 ANTXRL AOX1 AP4E1 AP4S1 APEH APOB APP ARFGEF1 ARFGEF3 ARHGAP18 ARHGAP24 ARHGAP29 ARHGAP44 ARHGEF10 ARHGEF16 ARHGEF19 ARHGEF7 ARID1A ARID2 ARID5B ARL6IP1 ARL6IP4 ARL6IP6 ARMC9 ARPC1A ARPC1B ARPC2 ARSA ARSL ASB13 ASIC5 ASXL3 ATAD2 ATG2A ATIC ATM ATP13A1 ATP5F1A ATP6V1B2 ATP7A ATP8A2 ATR ATRX ATXN1L AUTS2 AVPR1A B4GALNT4 B4GAT1 BAIAP2L1 BAX BAZ2A BBX BCAR1 BCAS4 BCL11B BCL2L13 BCLAF1 BCO1 BCORL1 BEAN1 BEND4 BEX3 BICC1 BICRA BICRAL BIN2 BIRC5 BIVM-ERCC5 BLID BLTP2 BMP1 BOD1L1 BPIFB3 BRAT1 BRCA1 BRCA2 BRD3 BRDT BRI3BP BRINP3 BRPF1 BRPF3 BRS3 BRWD3 BSG BTAF1 BTC BTNL9 C11orf42 C11orf98 C16orf89 C1QA C1orf159 C20orf173 C2CD4A C3orf22 C6 C6orf47 C7orf57 C8A C8orf74 CA2 CAB39 CABIN1 CACFD1 CACHD1 CACNA1A CACNA1E CACNA1F CACNA1G CACNA1H CACNA1I CACTIN CAD CADM1 CALB1 CALCOCO2 CAPN10 CAPN7 CARD14 CASKIN1 CASQ1 CBLB CCAR2 CCDC142 CCDC158 CCDC170 CCDC191 CCDC43 CCDC70 CCDC80 CCDC85A CCIN CCM2 CCN1 CCN6 CCNB2 CCND2 CCND3 CD1B CD2AP CD72 CD8A CDADC1 CDC27 CDC42BPB CDC42EP4 CDC73 CDCA2 CDH23 CDH5 CDK16 CEBPE CECR2 CELF4 CELSR3 CENPO CEP131 CEP162 CEP250 CEP290 CEP85 CEP97 CER1 CERS1 CES4A CFAP206 CFAP52 CFAP54 CFAP61 CFB CFP CGN CGNL1 CHAC1 CHADL CHD7 CHKB CHMP6 CHN1 CHRM3 CHRNA10 CHRNA3 CHRNA4 CHST11 CIC CILP2 CIRSR CIT CLCN2 CLCN5 CLCN6 CLDN8 CLEC16A CLEC18B CLEC19A CLHC1 CLIC6 CLIP4 CLK1 CLN3 CLN8 CMIP CNOT1 CNOT6 CNTLN CNTN4 CNTN6 CNTNAP1 COL10A1 COL11A1 COL15A1 COL1A1 COL22A1 COL6A3 COL6A5 COL8A1 COLGALT1 COLQ CORIN CORO7 CPAMD8 CPED1 CPLANE1 CPN2 CPNE1 CPNE4 CPT1A CPXM1 CR1 CRB1 CREBZF CROCC CRYAA CSF3R CSMD2 CTNNB1 CTPS1 CTSL CUBN CUX1 CWC22 CXCL6 CYFIP1 CYP11A1 CYP1A1 CYP27A1 CYP2B6 CYP4V2 CYP51A1 CYYR1 DAGLA DAGLB DALRD3 DAP3 DAPK1 DBF4 DBH DBX2 DCAF15 DCAF17 DCAF8L2 DCC DCHS2 DCLRE1C DCPS DCTN1 DDOST DDX31 DDX50 DDX54 DDX6 DEFA6 DEFB119 DEFB129 DEGS1 DEGS2 DENND2C DENND4B DEPDC5 DGCR8 DGKD DGKG DGKQ DHCR24 DHRS7B DHX16 DHX29 DHX33 DHX37 DIAPH1 DICER1 DIDO1 DIP2A DIRAS1 DIS3L2 DLG5 DLGAP2 DMD DMRTA1 DMRTB1 DMWD DNAH6 DNAH8 DNAI1 DNAJC13 DNAJC18 DNAJC28 DNHD1 DNMBP DNTT DOCK10 DOCK2 DOCK3 DOCK4 DOCK5 DOCK9 DOK4 DOK5 DOK7 DPM1 DPP9 DPPA4 DPYSL4 DRC10 DRC9 DSC3 DSCAML1 DSP DTX2 DUOX2 DUOXA1 DUS3L DUSP11 DUSP8 DUSP9 DVL1 DYNC1I1 DYNC1LI2 DYNC2H1 DYNLRB2 DYRK1A DYSF E2F2 EBF2 EBF3 ECT2 EDA2R EDEM3 EEF1A1 EFTUD2 EGFL6 EGLN2 EHBP1 EHMT2 EIF2AK3 EIF4G1 EIF4G3 ELAPOR2 ELF5 ELFN2 ELMO2 ELMO3 ELP1 ELP5 ENPEP ENTPD3 ENTPD6 EP300 EPB41L2 EPB41L5 EPG5 EPHA5 EPHA7 EPHB2 EPS8L2 ERCC8 ERI1 ERV3-1-ZNF117 ESD ESF1 ESRP1 ETV2 ETV6 EVC2 EXD1 EXOSC7 F10 F13A1 F2RL2 F2RL3 FAAH FAHD1 FAM135B FAM151A FAM168B FAM184A FAM184B FAM193B FAM47B FANCA FASN FAT1 FAT3 FAT4 FBN1 FBN2 FBRSL1 FBXO10 FBXO33 FBXW9 FCRLA FDXACB1 FER FES FGD5 FGFR2 FGGY FHIP1A FHIP2A FIBIN FIBP FLG FLG2 FLII FLNA FLNB FLNC FLRT1 FLT1 FLT4 FLVCR2 FMN1 FMN2 FMR1NB FOLR2 FOXA2 FOXD3 FOXL2 FOXQ1 FOXRED2 FPR1 FRAS1 FREM3 FRMPD3 FRY FRYL FRZB FSIP1 FTSJ3 GABRA5 GABRB3 GABRD GABRQ GALC GALNT14 GALNT15 GALNT16 GALNTL6 GANC GAP43 GAREM2 GARIN6 GAS2L1 GAS2L2 GBP7 GBX2 GCC2 GCGR GCN1 GEMIN7 GFRAL GGT6 GHDC GINM1 GIT1 GJA3 GLI1 GLIS2 GLP1R GMCL1 GNL1 GNL3L GNPDA1 GOLGA1 GOLGA2 GOLGA6L10 GOLGB1 GP6 GPC2 GPR119 GPR158 GPR26 GPR27 GPR3 GPRIN3 GPT2 GRAP GRHL3 GRIA3 GRID2IP GRIN2A GRIPAP1 GRM8 GRXCR1 GSC GSN GTF2F1 GTF3A GUCY1A1 GYS1 HABP4 HAUS5 HAUS7 HCFC1 HCK HDAC2 HDAC5 HDAC9 HEATR5B HECW1 HELB HEPHL1 HERC1 HHIPL2 HHLA1 HIP1R HIRA HLTF HMCN1 HOXA1 HOXA11 HOXB8 HOXC12 HSD17B10 HSF5 HSPD1 HSPG2 HTR2C HYAL1 HYAL3 HYKK ID2 IFI16 IFIH1 IFNK IFT54 IGF2BP1 IGF2BP2 IGFBP2 IGFBP3 IGSF21 IGSF22 IGSF9 IGSF9B IHH IKZF1 IKZF2 IL17RA IL17RC IL1RAPL2 ILF3 IMPDH1 INAFM1 INCENP INF2 ING2 ING4 INHBA INO80D INPPL1 INSC INTS1 INTS15 INTS9 IP6K1 IPO13 IQCJ-SCHIP1 IQCN IREB2 IRF2BP1 IRF2BPL IRF5 ISY1 ITGA11 ITGA2B ITGA7 ITGB2 ITIH5 JAG2 JARID2 JMJD7 JOSD1 JPH4 JUNB KANK4 KANSL1 KANSL3 KATNA1 KAZALD1 KBTBD11 KBTBD12 KBTBD13 KCMF1 KCNAB2 KCNG4 KCNH3 KCNH8 KCNK3 KCNN2 KCNN4 KCNQ1 KCNQ4 KCTD5 KCTD8 KDM2A KDM2B KDM4A KDM5B KDM6B KHDRBS1 KHDRBS3 KIAA0040 KIAA0319L KIAA0408 KIAA0930 KIAA1217 KIAA1958 KIAA2012 KIF1A KIF1B KIF24 KIF26A KIF4A KIR3DL1 KLC2 KLC3 KLF15 KLF17 KLHDC3 KLHDC7A KLHL11 KLHL21 KLHL32 KLHL36 KLK2 KMO KMT2D KNDC1 KPNA1 KPNA6 KPRP KRT77 KRTAP21-2 KRTAP24-1 KRTAP4-6 KRTAP5-11 KRTAP8-1 KTI12 LACRT LAGE3 LAMA2 LAMA4 LAMC1 LARS1 LARS2 LCA5L LCN12 LCN9 LCOR LDLR LGMN LGR6 LHX6 LIG4 LIM2 LIMA1 LIMCH1 LIPT1 LLGL1 LMAN1L LMCD1 LMX1B LONP1 LONP2 LRBA LRCH1 LRFN2 LRIT3 LRP1 LRP1B LRP2 LRPPRC LRRC14B LRRC24 LRRC46 LRRC58 LRRC66 LRRC8B LRRC8C LRRK1 LRSAM1 LSP1 LTF LYST MADD MAGEB18 MAGEE1 MAGI2 MAN2B1 MAN2B2 MAP1S MAP2 MAP3K10 MAP3K13 MAP3K5 MAP3K7 MAP3K9 MAP4K4 MAPK14 MAPK7 MAPK8IP2 MAPRE2 MARF1 MARK2 MARS2 MAST3 MAST4 MAT2B MBP MCF2L2 MCM2 MCM5 MCM8 ME1 ME3 MECP2 MED13 MED17 MEGF10 MEGF6 MEGF8 MEIS3 MEP1A METTL21C METTL27 MEX3A MFGE8 MFRP MFSD6 MGA MGST2 MIA3 MIB2 MICAL3 MICALL1 MICOS10-NBL1 MINDY1 MINDY2 MINK1 MIS12 MIS18BP1 MITF MKI67 MKLN1 MLC1 MLLT1 MOCS3 MON2 MORC2 MORC3 MOS MOV10L1 MPHOSPH8 MRGPRE MRGPRX2 MRPL21 MRPL43 MRPL9 MRPS12 MRPS28 MRRF MRTFA MSH5 MSL1 MST1 MTCL2 MTCL3 MTERF3 MTR MTSS2 MUC16 MUC2 MUC4 MUC5B MUCL3 MUS81 MYBBP1A MYBL2 MYCBP2 MYCBPAP MYCN MYH10 MYH6 MYH7 MYLK MYLK3 MYO15A MYO18A MYO1A MYO1C MYO1D MYO1F MYO3B MYO5C MYO7B MYOCD MYOM2 MYOM3 MYT1L NAALADL1 NAB2 NACC1 NADSYN1 NAGLU NARF NAV3 NBEA NBEAL2 NBPF3 NCALD NCAN NCF2 NCKAP5 NCOA1 NCR3 NDC1 NDUFA11 NDUFA13 NDUFA6 NDUFAB1 NDUFAF7 NDUFB5 NDUFS4 NEB NECAB1 NECAB3 NEFM NEK11 NELFCD NEO1 NES NEURL1 NEXMIF NFASC NFATC1 NFIC NFKB1 NGF NGRN NHLRC4 NHS NHSL3 NINL NIPSNAP2 NKTR NKX2-1 NKX2-2 NLGN2 NLRC4 NLRC5 NLRP3 NOB1 NOCT NOD1 NOL8 NOL9 NOP14 NOP2 NOS2 NOTCH1 NOTCH2 NOTCH3 NOTCH4 NOVA1 NPAS1 NPAT NPFFR2 NPHP4 NPIPB4 NPSR1 NPY4R NR1H2 NR4A2 NRAP NRG1 NRP2 NRSN2 NRXN3 NSD3 NSUN6 NT5C NTNG2 NUAK2 NUDT12 NUMA1 NUP107 NUP153 NYAP1 OBSCN ODF1 ODF2L OLIG1 OPTN OR10J1 OR13F1 OR1A1 OR2AP1 OR2T2 OR2T4 OR4A16 OR4C12 OR51I2 OR52H1 OR5B21 OR5P3 OR6N1 OR6T1 OR7A17 OR9Q2 ORC5 OSBP2 OSBPL3 OSBPL5 OSBPL6 OSMR OTOGL OTOP3 OTUD6B P2RY10 P4HTM PACS2 PACSIN2 PADI1 PAF1 PAGR1 PAK5 PALD1 PAM PAN3 PARM1 PAX8 PBX1 PCBP3 PCDH11Y PCDH15 PCDH17 PCDHA1 PCDHA2 PCDHAC1 PCDHB15 PCDHB4 PCDHGA5 PCED1B PCLO PCMTD2 PCP2 PCSK2 PCSK4 PCSK5 PDCD4 PDCD7 PDE1A PDE4DIP PER1 PER2 PER3 PES1 PEX5L PFKL PGAP3 PGBD4 PGLYRP2 PHACTR3 PHC3 PHF19 PHF2 PHF21A PHF3 PHKA2 PHRF1 PI4K2A PI4KA PIAS1 PIEZO1 PIEZO2 PIGO PIK3CD PIK3R5 PITPNM1 PITPNM2 PITX2 PKD1 PKD1L1 PKLR PKN3 PKP2 PLA2G4E PLCD1 PLCE1 PLCG1 PLCXD3 PLEC PLEKHG1 PLEKHG3 PLEKHG4 PLEKHG6 PLEKHM2 PLG PLIN4 PLK4 PLPPR5 PLXNA1 PLXNA4 PLXNB2 PLXNB3 PMEPA1 PMS2 PNMA2 PNMA3 PNPLA6 PNPLA7 PNPLA8 PNPT1 POFUT4 POGZ POLA1 POLD1 POLL POLQ POLR2A POLR3A POLR3B POMGNT2 PORCN POU2F1 POU3F1 POU3F3 POU4F2 PPIA PPM1D PPP1CB PPP2R5D PPP6R1 PRAMEF2 PRDM10 PRDM12 PRDM13 PRDM15 PREX1 PREX2 PRG2 PRICKLE1 PRKD1 PRKD2 PRM3 PRMT7 PROK2 PROX2 PRPF38B PRPS2 PRPSAP2 PRR12 PRX PSD PSD4 PSMA7 PSMC2 PSMD9 PSTPIP1 PTCH1 PTCHD1 PTGS1 PTK2B PTN PTPN22 PTPN23 PTPN3 PTPN4 PTPRB PTPRG PTPRT PTPRZ1 PZP QSOX2 RAB26 RAB3A RAB40A RABGAP1 RABGAP1L RAD51B RAD51C RAD54B RALGPS1 RAP1GAP RAPGEF6 RAPH1 RASGRP1 RB1 RBBP8 RBBP8NL RBCK1 RBM20 RBM4B RBM5 RBMXL3 RBSN RCBTB2 RCVRN RDH11 REC114 REL REST RETSAT REV3L RFC1 RFNG RFPL1 RFWD3 RFX2 RFX6 RGL4 RGPD4 RGS22 RHOBTB1 RHOBTB2 RHOD RHOV RICTOR RILP RIMBP2 RIMKLA RIOK1 RIPOR1 RIPOR2 RITA1 RLBP1 RLIM RNASEL RND3 RNF123 RNF130 RNF166 RNF169 RNF43 RNF44 RNF6 RNPEPL1 ROBO1 ROBO4 ROGDI ROR2 RP1 RP1L1 RPL23A RPL7A RPS26 RRP12 RRP36 RRS1 RSBN1L RSKR RSPH6A RTEL1 RUNDC3A RUSC2 SACK1F SAFB SAMD14 SAMSN1 SAP130 SARDH SASS6 SATB1 SAV1 SCAF1 SCAND3 SCAP SCARA5 SCMH1 SCN10A SCN3B SCN5A SCN7A SCN9A SCNN1B SCPEP1 SCRIB SDHAF3 SDK1 SDK2 SDSL SEC23IP SEC31B SEH1L SELP SEMA3F SENP2 SERBP1 SERINC1 SERPINB4 SERPINI2 SESTD1 SETD2 SETD3 SETMAR SETX SEZ6 SEZ6L SFMBT2 SFRP2 SGPP1 SGSH SH2D3C SH3YL1 SHANK2 SHANK3 SHC4 SHISA7 SHISAL1 SHLD1 SI SIDT1 SIGLEC8 SIRT5 SKOR2 SLAMF1 SLC12A4 SLC12A8 SLC15A1 SLC15A3 SLC18A1 SLC1A3 SLC1A6 SLC20A2 SLC22A10 SLC24A5 SLC25A17 SLC26A3 SLC26A8 SLC27A1 SLC27A2 SLC2A2 SLC30A1 SLC35E3 SLC35G6 SLC36A1 SLC38A10 SLC39A3 SLC3A2 SLC41A3 SLC43A1 SLC43A2 SLC45A3 SLC4A3 SLC5A7 SLC66A3 SLC6A2 SLC6A9 SLC7A13 SLC7A14 SLC9A3 SLC9A6 SLC9A8 SLC9B2 SLC9C1 SLFN5 SLFNL1 SLITRK3 SLX4 SMAD7 SMARCA2 SMARCA4 SMC1B SMCHD1 SMG7 SMO SMPD3 SMURF1 SNAP91 SNED1 SNF8 SNRNP35 SNRPC SNRPN SNX25 SPAG17 SPAG4 SPAG5 SPATA12 SPATA2L SPATA31E1 SPCS2 SPEG SPEN SPIRE1 SPIRE2 SPRED2 SPTAN1 SPTB SPTLC1 SPTLC3 SRCIN1 SRI SRPK1 SRRM4 SRSF11 SST ST6GAL1 ST6GALNAC2 ST6GALNAC5 STAB1 STAC2 STARD4 STAT1 STEAP3 STK11IP SULT1C3 SUMO4 SUSD2 SUSD4 SV2C SYCE1L SYNDIG1L SYNE1 SYS1 SYT16 SYT2 SYT3 SYT9 SYTL1 SYVN1 SZT2 TACC3 TADA2B TAF11 TAF1L TAF9 TAGAP TAL2 TAP1 TAS2R39 TATDN2 TBC1D10C TBC1D12 TBC1D20 TBC1D21 TBC1D7 TBC1D9B TBCCD1 TBX15 TBXA2R TBXT TCEAL2 TCF4 TCHH TCHHL1 TCP11L1 TEK TENM2 TENT4A TERF2 TET1 TET3 TEX101 TEX2 TFB2M TFCP2L1 TFE3 TFEB TGFBR2 TGFBR3 TGM6 THAP4 THAP5 THBS1 THEMIS2 THOC1 THSD7A THUMPD3 TIGD1 TIGD3 TIGD5 TIGD6 TIMP3 TJP1 TLCD3A TLE2 TLN1 TLR2 TLR3 TM6SF2 TM9SF3 TMC5 TMCC1 TMCO5A TMEM107 TMEM11 TMEM117 TMEM130 TMEM132E TMEM134 TMEM151A TMEM175 TMEM200B TMEM214 TMEM255B TMEM35B TMEM51 TMEM87A TMPRSS6 TNFAIP1 TNFAIP2 TNFRSF18 TNFSF11 TNIK TNRC18 TNS2 TNXB TOE1 TOGARAM1 TOP1MT TOPBP1 TP53 TP73 TPBGL TPGS2 TPP2 TPPP TPST2 TPTE TRIM33 TRIM4 TRIM52 TRIOBP TRIP12 TRIP13 TRMT1L TRMT2A TRMT61B TRPC1 TRPC7 TRPM2 TRPM5 TRPV2 TRPV5 TRPV6 TSPOAP1 TTC21B TTC27 TTC5 TTC9B TTLL7 TTLL8 TTN TUB TUBA1C TUBB8 TUBD1 TUBG1 TYMS TYRO3 UBA3 UBA6 UBB UBE2I UBE4A UBE4B UBQLN1 UBQLN4 UBR1 UBR4 UBXN11 UGT1A3 ULK2 UMOD UNC13A UNC13B UNC13C UNC45A UNC45B UNC5C UNC80 USH1C USP19 USP20 USP36 USP46 UXT VANGL1 VARS1 VARS2 VAV1 VAV2 VCAN VEGFC VIPR1 VIT VLDLR VPS13C VPS13D VPS18 VPS33B VPS53 VWA2 VWA5A VWA7 WASHC5 WBP11 WDFY4 WDR1 WDR13 WDR24 WDR4 WDR48 WDR59 WDR64 WDR75 WDR77 WDR81 WDR86 WDR97 WFDC13 WFS1 WNK2 WNT2 WNT3 WNT7B WNT9B WSCD2 XDH XIRP1 XKR4 XKR6 XKR7 XRCC4 XRCC6 XTBD1 XYLT2 YAF2 ZAR1L ZBTB24 ZBTB4 ZBTB44 ZBTB5 ZC4H2 ZCCHC12 ZEB2 ZFAND2B ZFHX3 ZFHX4 ZFP57 ZFP69 ZFP92 ZFPM2 ZFYVE26 ZFYVE9 ZMIZ2 ZMYM2 ZMYND12 ZNF10 ZNF100 ZNF107 ZNF134 ZNF138 ZNF184 ZNF195 ZNF202 ZNF207 ZNF208 ZNF226 ZNF235 ZNF239 ZNF24 ZNF248 ZNF253 ZNF254 ZNF256 ZNF264 ZNF266 ZNF273 ZNF28 ZNF280D ZNF296 ZNF320 ZNF331 ZNF333 ZNF334 ZNF335 ZNF33A ZNF358 ZNF362 ZNF365 ZNF394 ZNF395 ZNF404 ZNF407 ZNF408 ZNF428 ZNF429 ZNF43 ZNF430 ZNF431 ZNF432 ZNF442 ZNF467 ZNF468 ZNF479 ZNF484 ZNF486 ZNF493 ZNF506 ZNF507 ZNF512B ZNF566 ZNF586 ZNF595 ZNF605 ZNF609 ZNF616 ZNF621 ZNF624 ZNF626 ZNF646 ZNF665 ZNF671 ZNF676 ZNF678 ZNF679 ZNF680 ZNF681 ZNF682 ZNF683 ZNF687 ZNF695 ZNF705A ZNF708 ZNF713 ZNF714 ZNF716 ZNF721 ZNF728 ZNF729 ZNF730 ZNF732 ZNF737 ZNF74 ZNF75D ZNF76 ZNF765 ZNF772 ZNF778 ZNF780A ZNF784 ZNF804B ZNF808 ZNF813 ZNF816 ZNF836 ZNF844 ZNF845 ZNF846 ZNF85 ZNF862 ZNF865 ZNF891 ZNF91 ZNF92 ZNF93 ZNF99 ZNFX1 ZNRF3 ZSCAN1 ZSCAN23 ZSWIM2 ZSWIM5 ZSWIM6 ZW10 ZWINT
Column: 41392_2020_412_MOESM20_ESM.xlsx-Supplementary_Table_S19-Supplementary_Table_S19_Detailed_information_on_potential_somatic_SNVs
Caption: Supplementary table-S19

Genes (28): ACADVL ATP7B CACNA1A COL1A1 CPT1A CTNNB1 CYP4V2 DMD EYS F13A1 FAM20C FBN1 GALC GLA KRAS LDLR MORC2 MYH7 MYO15A MYO7A PEX6 PIK3CA PNPT1 PTEN SLC25A15 TP53 UBA5 WT1
Column: 41392_2020_412_MOESM16_ESM.xlsx-Supplementary_Table_S15-Unnamed_1
Caption: Supplementary table-S15

Genes (10): ATP2B3 CD209 CTNNB1 ERICH6B IDH2 KRAS PIK3CA SMAD4 TP53 ZNF429
Column: 41392_2020_412_MOESM4_ESM.xlsx-Supplementary_Table_S3-Supplementary_Table_S3_Detailed_information_on_known_hotspot_mutations_detected_in_GB-NEC_and_GBC_samples
Caption: Supplementary table-S3

Genes (50): ADAMTS12 ADAMTS2 ANKRD30B ARID1A ATRX BCOR BRAF CACNA1C CAMK2N1 CDC42BPB CDKN1B CDKN2C DAXX DEPDC5 DIS3L2 DST FANCD2 GAS7 GPAT2 ITGAD KEAP1 KLF7 KMT2C KRAS MEN1 NTM PARP4 PCDHB7 PIK3CA PLCG1 POTEH PRAMEF2 PRDM9 PRG4 PRRC2A PTEN RAB40AL RB1 SHANK1 SPATA31C1 STK11 TMPRSS13 TP53 TRIM49C UGT1A1 URGCP ZDHHC24 ZNF292 ZNF749 ZSWIM7
Column: 41392_2020_412_MOESM6_ESM.xlsx-Supplementary_Table_S5-Unnamed_1
Caption: Supplementary table-S5

Genes (148): AAMDC AANAT ALKBH2 AMMECR1L ANAPC16 ANKRD40CL ARF3 ARL6IP5 ASIP ASTE1 ATP6V0E2 AVIL BHLHE41 BST2 C19orf33 C2orf78 C3orf62 CACNG4 CCDC190 CCL14 CCL2 CCL28 CCN5 CCNE1 CD48 CDIP1 CDK2AP2 CFAP126 CHTOP CLEC1A COA3 COX6B1 CPPED1 CST11 CST4 CXCL17 CYB5D2 CYP27B1 CYP2A6 DCSTAMP DHDDS DNAAF19 DNAJC12 EEF1G EFEMP1 ELOVL3 ELOVL6 EMP1 ETFBKMT FABP1 FASLG GATAD2A GPR15LG GPR162 HBQ1 HSD17B2 IFNL1 IFNL2 IGLL1 IL17C IL19 IL20 JOSD1 KCNMB3 KRABD1 KRAS LACRT LDAF1 LMNTD1 LMOD3 LSM4 LY86 MCAT MCM7 MDFI MED19 METRNL METTL1 NEIL2 NTMT2 NUTF2 OAZ3 OTX2 PBX4 PCDH9 PEG3 PHF5A PLA2G2A PLA2G2E PLEKHG2 PMVK PPARA PPP1R3F PRB3 PRH1 PRH2 PRR14L PTGES PTX4 RAB30 RAMP1 RASSF8 RBM38 REG4 SAP25 SCX SDF2 SELENOH SERPINA10 SERPINF1 SLC60A2 SPACA9 SPINK6 TEKTIP1 TEX101 TEX264 TEX36 TFF1 TJAP1 TLCD1 TMEM106C TMUB2 TNNC2 TPST1 TSC22D4 TSSK4 TUBA4A TWSG1 UBL5 USP17L24 XCL1 YPEL2 ZG16 ZIC2 ZNF135 ZNF14 ZNF18 ZNF2 ZNF229 ZNF3 ZNF354C ZNF506 ZNF613 ZNF626 ZNF774 ZSCAN21 ZSCAN30 ZSCAN32
Column: 41392_2020_412_MOESM11_ESM.xlsx-Supplementary_Table_S10-Unnamed_1
Caption: Supplementary table-S10

Genes (66): APP ARFIP2 ARHGDIA BEST1 BLID BTC C7orf57 CLPS COQ6 COX7A2 CRYAA CYP11A1 CYYR1 DMRTA1 DTNBP1 DYDC1 EIF5AL1 ELOF1 ERG FAM168B FBRS GIMAP6 GOPC HBQ1 HEMK2 HOXC12 IFNG IL23A KICS2 KLHL11 KRTDAP MATK MPZ NR1H2 NT5C NUDT12 OR10AG1 OR1M1 PCDHB14 PMAIP1 PRDM12 PROK2 RB1 RILPL1 RPL14 RPL23 SAXO2 SH3BGRL2 SLAIN1 SLC43A2 SLFN5 SNRPC SNX27 SNX3 SRI SRPK1 SUMO3 TCL1B TGFB3 TMEM92 TOMM7 TP53 UROD VPS29 ZBTB49 ZNF107
Column: 41392_2020_412_MOESM5_ESM.xlsx-Supplementary_Table_S4-Supplementary_Table_S4_SMG_analysis_results_in_GB-NECs
Caption: Supplementary table-S4

Paper: PMC7873252
